Paper: PMC3957346
Source: Rummagene, which extracts columns of genes from supplementary tables. Genes are given as human symbols even where the study used another organism, and not in the table's order.

Column: NIHMS560200-supplement-3.docx-0-Supplementary_Table_S1_Highly_correlated_and_overexpressed_genes_among_mouse_and_human_triple-negative_breast_cancer_1
Genes (13): IFIT2, IFIH1, IFIT1, OAS2, HERC5, IRF7, DDX60, PLSCR1, IFIT3, RTP4, EIF2AK2, IFI44, BST2
